Source: Rummagene, which extracts columns of genes from supplementary tables. Genes are given as human symbols even where the study used another organism, and not in the table's order.

Genes (19): TAF5, PLIN2, KYAT1, WDR55, GRP, PIK3C2G, ANAPC16, SPATA13, SCRN2, ZNF689, MPDU1, MTFP1, KIF15, INPP5F, GRIN2B, SOD2, DAO, E2F4, ALAS1
Column: 40104_2025_1219_MOESM1_ESM.docx-6-Symbol

Paper: PMC12236012
